Paper: PMC1199596
Source: Rummagene, which extracts columns of genes from supplementary tables. Genes are given as human symbols even where the study used another organism, and not in the table's order.

Column: 1471-2164-6-105.nxml--Gene
Caption: Primers used to amplify short fragments of the Squilla mantis genome. Majority/minority strand are with reference to the ancestral pancrustacean sequence. These primers will work for almost all arthropods and for many other metazoans as well. Reference "JB" is J. Boore pers. comm. Reference "CEC" refers to primers designed for this projectCOX1COX1-COX2ATP6-COX3COX3ND5ND4CYTBND1ssrRNAlsrRNA
Genes (6): MT-CO3 MT-ND4 MT-CYB MT-ND5 MT-CO1 MT-ND1
